Paper: PMC7462503
Gene lists read by software from the paper's tables and supplementary files (Rummagene). Names were converted to human gene symbols, whatever the organism studied; row order is not kept.

Column: ijpr-19-424.nxml--Unnamed_0
Caption: process parameters which were used for the synthesis of other nanoparticles were given in **Table 1**  Experiments with different process parameters for single emulsion-solvent evaporation methodF1F2F3F4F5F6F7F8F9F10F11F12F13F14F15F16F17
Genes (10): ATP5PF, F3, F7, F11, F12, F5, F8, F10, F2, F9
